Paper: PMC10957342
Source: Rummagene, which extracts columns of genes from supplementary tables. Genes are given as human symbols even where the study used another organism, and not in the table's order.

Column: mmc2.xlsx-Family_1-Gene_symbol
Genes (71): USP17L1, GPR149, BICRAL, VEPH1, MAPK12, RSPH6A, MAP7D2, RFX1, TTBK1, MAGEC3, PFN2, NCOA6, CELSR1, PDGFRA, MAP3K13, SIMC1, MAST2, ARFGAP3, ANKRD23, TREM2, ANGPT1, DNAH3, TUBGCP6, TAP1, FOXD2, RANBP17, LNX1, OPN1LW, ZNF441, CAPN11, ACTRT3, KRTAP9-6, OTOA, PKDREJ, CEP135, ITPRIPL1, CDHR2, ADCY7, IL18R1, CNNM3, SYBU, TNXB, GABRA4, TENM1, DDR1, KIR3DL2, USP17L8, ZNF785, CYP4A22, CHRFAM7A, TUFM, ZNF440, CYP2D7, IRF2BP1, KRT81, ANKRD36B, CEACAM4, WBP2NL, MAGEE1, SCFD2, PASD1, ANKS4B, C2, AARS2, USP13, BSND, SYDE2, SLC44A4, G6PD, APOBEC2, FOXL2

Column: mmc2.xlsx-Family_3-Gene
Genes (18): ENPEP, CSRNP1, ARHGEF39, C6orf120, HSPA4, FOXD2, RAD51B, LIG1, IDH3B, MTF1, MED16, SLC35B1, POTEA, ACLY, DRC3, ACSF3, C5orf52, SLC35D3
